Paper: PMC11402150
Source: Rummagene, which extracts columns of genes from supplementary tables. Genes are given as human symbols even where the study used another organism, and not in the table's order.

Column: main.nxml-Table_2-Gene
Genes (28): TGFB1, FLT1, CXCL13, FZD2, COL4A5, ITGAV, GP1BA, VCAM1, EGFR, ITGA3, CD70, VWF, C3, VEGFA, CNR2, F11R, COL16A1, IL13RA1, FGF1, ANTXR1, TNFRSF17, AREG, WNT7A, FGF18, CCL4, FGFR2, FN1, WNT4

Column: main.nxml-Table_3-Gene
Genes (15): GAD1, PRKCB, NPTX2, SYT1, STAT5A, EGR1, SV2A, ARC, NR2F2, ESRRA, HOMER1, GRIA1, HOXA5, SREBF2, HSF1

Column: main.nxml-Table_4-Gene
Genes (10): MEF2C, GRIA1, STAT5A, HSF1, CUX2, EGR1, SREBF2, PRKCB, SV2A, VGF

Column: mmc2.xlsx-complex-gene_name
Genes (108): PLXNA3, IL12RB2, TGFBR1, BMPR1A, IL17RB, BMPR2, ITGA1, GP1BA, LIFR, ITGA4, IL18R1, HCST, IL11RA, ITGB2, IL27, IL2RB, IL18RAP, CSF2RA, ITGAV, IL20RB, IL27RA, ITGAE, IL12RB1, GFRA3, ITGA2B, CD8A, RET, FLT1, OSMR, IL10RA, CRIPTO, ACVR1C, ITGAM, IL2RA, ITGAD, IL6ST, ITGA11, IL2RG, IL6R, IL9R, EBI3, IL13RA1, ITGB1, INHBA, ITGA10, ITGAX, ITGA3, IL17F, ITGA2, IL18, PDGFRB, KLRK1, GP1BB, PDGFRA, TREM2, IL17RA, ACVR2A, ITGB5, PLXNA1, IL12B, KDR, ITGB7, ITGAL, ITGB4, CNTFR, CSF2RB, IFNAR2, ITGA6, INHBB, PLXNA4, IL10RB, IL12A, IL7R, IFNLR1, IL21R, ACVRL1, IFNAR1, CD8B, IL5RA, ACVR1B, ACVR1, PLXNA2, ITGB3, CRLF2, IL4R, IL22RA1, GFRA2, IL17RC, GFRA1, IFNGR1, ITGB6, IL1R1, ITGA8, ITGA9, ACVR2B, IL1R2, TGFBR2, IFNGR2, NRP1, TYROBP, IL1RAP, IL20RA, IL36R, GFRA4, IL33R, IL17A, BMPR1B, IL17RE
